Source: Rummagene, which extracts columns of genes from supplementary tables. Genes are given as human symbols even where the study used another organism, and not in the table's order.

Genes (97): KCNJ2, BTG2, TNFSF14, PDE4B, SPRED2, MIDN, NR4A1, PIM3, PXDC1, CFAP43, B4GALT5, OSM, ARID5A, SPSB1, DUSP7, CYTIP, CEBPB, CITED2, NR4A3, KLF4, NR4A2, GAN, TRIB1, CDC42EP3, MRM1, CCRL2, PDE4D, FOS, RRP1B, GOT1, TREM1, PER1, RASSF3, SLC25A28, USP36, ARL4C, JUNB, NOD2, BAMBI, TGFB3, MXI1, NFIL3, PVR, DUSP1, DUSP5, DGAT1, VPS37B, CD83, IER2, PIM1, ANKRD33B, LRP4, FOSB, SLC25A33, PLAUR, NFKBIE, CYTH1, GADD45A, JDP2, ZCCHC14, SNX18, CREM, TAF11, CD14, PTGS2, TAL1, CBARP, ADRB2, CEMIP2, PTAFR, ZC3H12A, BTG1, ADORA2B, SPTY2D1, GCSH, PRUNE1, VEGFA, PHLDA1, THBD, ISY1, RAB11FIP1, HILPDA, THAP6, KRAS, SLC16A3, NDEL1, CDKN1A, ID3, TGM2, THBS1, FOSL2, NUAK2, RNF125, SMIM3, ATMIN, CASS4, ETS2
Column: FSB2-35-na-s006.docx-0-Gene_name
Caption: triglyceride biosynthesis in macrophages—Hilpda (#25 top DEG at 1‐hour timepoint, Figure 2A and Table **S1**)  Table S1  Click here for additional data file

Genes (95): KIAA1217, THAP6, ANTXR2, FOSL2, KIF3A, SIPA1L1, SIPA1L2, NID2, CEBPA, ELK3, PDE8A, NDRG1, ISY1, PLAUR, SESN1, YWHAH, CASS4, B4GALT5, RAB44, MPP1, TTC39B, RAB11FIP1, PTPRA, ARHGAP17, TLR5, IMPDH1, RNASEL, SLC15A4, KLHL6, SLC4A11, UCK2, GPD2, DUSP5, MAPRE2, THBS1, NR4A2, GPR155, ETS2, NT5E, TGM2, IL1R1, TJP2, GYG1, PRKCH, CYTH1, ATOSA, PLEKHM1, FOS, ADAM8, CREM, PITPNC1, WWP1, MITF, STAT4, EHD4, GAB3, DMKN, LPAR1, TREM1, CD48, CFAP43, CGNL1, B3GALNT1, CYRIA, RRP1B, HILPDA, ADORA2B, FAM20C, CITED2, SOCS6, SRGAP2, DMWD, CNNM2, GOT1, CD14, POGK, KCNJ2, GCSH, SLC16A3, LMO2, ATP6V0A1, ID3, FGD4, ETV3, SLC45A4, PDE3B, CYTIP, PDE4D, TNS3, PTPRF, DGAT1, MAN1C1, VDR, GPR35, MXI1
Column: FSB2-35-na-s007.docx-0-Gene_name
Caption: Table S1 and Dgat1 (#32 top DEG at 4‐hour timepoint, Figure 2B and Table **S2**)  Table S2  Click here for additional data file

Paper: PMC7898725
